Paper: PMC12049379
Gene lists read by software from the paper's tables and supplementary files (Rummagene). Names were converted to human gene symbols, whatever the organism studied; row order is not kept.

Column: 40618_2025_2540_MOESM1_ESM.docx-0-Gene_Name
Genes (33): APC, ARMC5, ATM, ATRX, BRCA2, CACNA1D, CDK4, CDKN2A, CTNNB1, DAXX, EGFR, FGFR3, GNAS, KCNJ5, KDM6A, KDR, KMT2D, MDM2, MEN1, MLH1, MSH2, NF1, NOTCH1, PDE11A, PDE8B, PRKACA, PRKAR1A, PTCH1, RB1, SETD2, TERT, TP53, ZNRF3
